Paper: PMC5517040 (part 35 of 40)
Gene lists read by software from the paper's tables and supplementary files (Rummagene). Names were converted to human gene symbols, whatever the organism studied; row order is not kept.

Column: pcbi.1005633.s013.xlsx-Table_S11-Unnamed_632
Caption: influenza symptoms, as shown in Fig 3 and S2 Fig. There were 10 sDNBs (**S11 Table**)  sDNB and early-warning signals based on the other threshold.(XLSX)  Click here for additional data file
Genes (8): LSM4, CTRL, KARS1, CDK4, USP39, QPCT, FAS, H4C5

Column: pcbi.1005633.s013.xlsx-Table_S11-Unnamed_633
Caption: influenza symptoms, as shown in Fig 3 and S2 Fig. There were 10 sDNBs (**S11 Table**)  sDNB and early-warning signals based on the other threshold.(XLSX)  Click here for additional data file
Genes (8): FGR, PSMC3, USP6, MMP8, NXN, ZEB2, DDX60, TNFAIP3

Column: pcbi.1005633.s013.xlsx-Table_S11-Unnamed_634
Caption: influenza symptoms, as shown in Fig 3 and S2 Fig. There were 10 sDNBs (**S11 Table**)  sDNB and early-warning signals based on the other threshold.(XLSX)  Click here for additional data file
Genes (7): RAB5A, KARS1, GGCT, PPP4R3A, SMU1, HIPK3, PGAP1

Column: pcbi.1005633.s013.xlsx-Table_S11-Unnamed_635
Caption: influenza symptoms, as shown in Fig 3 and S2 Fig. There were 10 sDNBs (**S11 Table**)  sDNB and early-warning signals based on the other threshold.(XLSX)  Click here for additional data file
Genes (8): IL12A, DCAF11, CAPZA1, CBR1, WASHC4, IFNB1, GSTK1, TMEM97

Column: pcbi.1005633.s013.xlsx-Table_S11-Unnamed_636
Caption: influenza symptoms, as shown in Fig 3 and S2 Fig. There were 10 sDNBs (**S11 Table**)  sDNB and early-warning signals based on the other threshold.(XLSX)  Click here for additional data file
Genes (8): COX5B, CCND1, SLC17A5, DNTT, GPR65, IFNGR1, NKAPD1, CTSZ

Column: pcbi.1005633.s013.xlsx-Table_S11-Unnamed_637
Caption: influenza symptoms, as shown in Fig 3 and S2 Fig. There were 10 sDNBs (**S11 Table**)  sDNB and early-warning signals based on the other threshold.(XLSX)  Click here for additional data file
Genes (8): CALHM2, B2M, KIAA0040, TMEM258, HS3ST3B1, PELI1, CPN2, STAP1

Column: pcbi.1005633.s013.xlsx-Table_S11-Unnamed_638
Caption: influenza symptoms, as shown in Fig 3 and S2 Fig. There were 10 sDNBs (**S11 Table**)  sDNB and early-warning signals based on the other threshold.(XLSX)  Click here for additional data file
Genes (8): PLGRKT, CDK18, GM2A, ATP5F1C, ZNF277, P2RY6, ST8SIA4, HMOX1

Column: pcbi.1005633.s013.xlsx-Table_S11-Unnamed_639
Caption: influenza symptoms, as shown in Fig 3 and S2 Fig. There were 10 sDNBs (**S11 Table**)  sDNB and early-warning signals based on the other threshold.(XLSX)  Click here for additional data file
Genes (8): UBE2J1, SLC31A1, TRIAP1, PLAC8, SERPINB9, MKLN1, UNC93B1, KPNA2

Column: pcbi.1005633.s013.xlsx-Table_S11-Unnamed_640
Caption: influenza symptoms, as shown in Fig 3 and S2 Fig. There were 10 sDNBs (**S11 Table**)  sDNB and early-warning signals based on the other threshold.(XLSX)  Click here for additional data file
Genes (8): HSPA6, ADAM15, COL6A1, NAT1, PTH, GLUL, PLPBP, CDON

Column: pcbi.1005633.s013.xlsx-Table_S11-Unnamed_641
Caption: influenza symptoms, as shown in Fig 3 and S2 Fig. There were 10 sDNBs (**S11 Table**)  sDNB and early-warning signals based on the other threshold.(XLSX)  Click here for additional data file
Genes (8): MYD88, ZNF267, FEZ2, CEP290, CYLD, CARD10, GCA, GLRX

Column: pcbi.1005633.s013.xlsx-Table_S11-Unnamed_642
Caption: influenza symptoms, as shown in Fig 3 and S2 Fig. There were 10 sDNBs (**S11 Table**)  sDNB and early-warning signals based on the other threshold.(XLSX)  Click here for additional data file
Genes (8): PCMT1, DSG3, COQ2, ECT2, RFC2, SCT, TJP2, MAP3K5

Column: pcbi.1005633.s013.xlsx-Table_S11-Unnamed_643
Caption: influenza symptoms, as shown in Fig 3 and S2 Fig. There were 10 sDNBs (**S11 Table**)  sDNB and early-warning signals based on the other threshold.(XLSX)  Click here for additional data file
Genes (8): PELI1, MBNL1, NDUFAF7, LIMK2, PCDH8, TRIP10, SLC12A8, CAPN3

Column: pcbi.1005633.s013.xlsx-Table_S11-Unnamed_644
Caption: influenza symptoms, as shown in Fig 3 and S2 Fig. There were 10 sDNBs (**S11 Table**)  sDNB and early-warning signals based on the other threshold.(XLSX)  Click here for additional data file
Genes (8): ROBO1, RAPGEF4, SLC38A6, FPR2, PEX26, CPQ, SIK1, SNX13

Column: pcbi.1005633.s013.xlsx-Table_S11-Unnamed_645
Caption: influenza symptoms, as shown in Fig 3 and S2 Fig. There were 10 sDNBs (**S11 Table**)  sDNB and early-warning signals based on the other threshold.(XLSX)  Click here for additional data file
Genes (8): ERO1A, ZNF43, SOX5, SCAF11, ELL2, ASB8, MT4, FLNB

Column: pcbi.1005633.s013.xlsx-Table_S11-Unnamed_646
Caption: influenza symptoms, as shown in Fig 3 and S2 Fig. There were 10 sDNBs (**S11 Table**)  sDNB and early-warning signals based on the other threshold.(XLSX)  Click here for additional data file
Genes (8): SLC25A37, EIF3D, SLC9D1, CTSZ, PTGER4, MBD2, NXT2, HJURP

Column: pcbi.1005633.s013.xlsx-Table_S11-Unnamed_647
Caption: influenza symptoms, as shown in Fig 3 and S2 Fig. There were 10 sDNBs (**S11 Table**)  sDNB and early-warning signals based on the other threshold.(XLSX)  Click here for additional data file
Genes (8): ZNF528, CUL1, CLIC1, CHUK, AP3S2, PSMC6, GCA, ADCY1

Column: pcbi.1005633.s013.xlsx-Table_S11-Unnamed_648
Caption: influenza symptoms, as shown in Fig 3 and S2 Fig. There were 10 sDNBs (**S11 Table**)  sDNB and early-warning signals based on the other threshold.(XLSX)  Click here for additional data file
Genes (8): NR0B1, UBXN4, RWDD1, EIF4EBP1, ATP6V0E1, SRGN, ARID4B, PSMB2

Column: pcbi.1005633.s013.xlsx-Table_S11-Unnamed_649
Caption: influenza symptoms, as shown in Fig 3 and S2 Fig. There were 10 sDNBs (**S11 Table**)  sDNB and early-warning signals based on the other threshold.(XLSX)  Click here for additional data file
Genes (8): CPQ, HEBP2, NADK, CDKN1A, H4C13, USP13, GLUL, TAF9B

Column: pcbi.1005633.s013.xlsx-Table_S11-Unnamed_650
Caption: influenza symptoms, as shown in Fig 3 and S2 Fig. There were 10 sDNBs (**S11 Table**)  sDNB and early-warning signals based on the other threshold.(XLSX)  Click here for additional data file
Genes (8): CLPB, ZMAT4, ORM2, TUBA1A, TRMU, TINF2, GALNT4, AOAH

Column: pcbi.1005633.s013.xlsx-Table_S11-Unnamed_651
Caption: influenza symptoms, as shown in Fig 3 and S2 Fig. There were 10 sDNBs (**S11 Table**)  sDNB and early-warning signals based on the other threshold.(XLSX)  Click here for additional data file
Genes (8): RBM48, FFAR2, AKR1A1, TOPORS, FAR2, C11orf58, TNFRSF21, NDUFV2

Column: pcbi.1005633.s013.xlsx-Table_S11-Unnamed_652
Caption: influenza symptoms, as shown in Fig 3 and S2 Fig. There were 10 sDNBs (**S11 Table**)  sDNB and early-warning signals based on the other threshold.(XLSX)  Click here for additional data file
Genes (8): DKK3, FRMD4B, ZBTB33, ITGA4, RIPK4, IFITM3, SRRD, PLIN3

Column: pcbi.1005633.s013.xlsx-Table_S11-Unnamed_653
Caption: influenza symptoms, as shown in Fig 3 and S2 Fig. There were 10 sDNBs (**S11 Table**)  sDNB and early-warning signals based on the other threshold.(XLSX)  Click here for additional data file
Genes (8): ZC3HAV1, THOC7, PTPN14, NASP, LYRM1, GMPR2, PDIA6, PDE4B

Column: pcbi.1005633.s013.xlsx-Table_S11-Unnamed_654
Caption: influenza symptoms, as shown in Fig 3 and S2 Fig. There were 10 sDNBs (**S11 Table**)  sDNB and early-warning signals based on the other threshold.(XLSX)  Click here for additional data file
Genes (8): MTG1, HFE, GALNT1, VCAM1, DNAJA2, DDX3Y, CYB561D2, H4C6

Column: pcbi.1005633.s013.xlsx-Table_S11-Unnamed_655
Caption: influenza symptoms, as shown in Fig 3 and S2 Fig. There were 10 sDNBs (**S11 Table**)  sDNB and early-warning signals based on the other threshold.(XLSX)  Click here for additional data file
Genes (8): DHX58, RPAP3, MATN4, KRT7, RBM7, RHBDF2, VAMP3, SCARF1

Column: pcbi.1005633.s013.xlsx-Table_S11-Unnamed_656
Caption: influenza symptoms, as shown in Fig 3 and S2 Fig. There were 10 sDNBs (**S11 Table**)  sDNB and early-warning signals based on the other threshold.(XLSX)  Click here for additional data file
Genes (8): UBE2W, TSC22D2, MOB1A, GTF2IRD1, WIPF1, ABCA12, HOMER3, NR1D2

Column: pcbi.1005633.s013.xlsx-Table_S11-Unnamed_657
Caption: influenza symptoms, as shown in Fig 3 and S2 Fig. There were 10 sDNBs (**S11 Table**)  sDNB and early-warning signals based on the other threshold.(XLSX)  Click here for additional data file
Genes (8): TONSL, GPR65, GLUD1, RBMS1, GADD45GIP1, POLQ, SCNM1, SLC38A6

Column: pcbi.1005633.s013.xlsx-Table_S11-Unnamed_658
Caption: influenza symptoms, as shown in Fig 3 and S2 Fig. There were 10 sDNBs (**S11 Table**)  sDNB and early-warning signals based on the other threshold.(XLSX)  Click here for additional data file
Genes (8): CD52, THOC5, TAGLN, YIPF5, RMND1, SLC6A14, COMMD10, FBXO38

Column: pcbi.1005633.s013.xlsx-Table_S11-Unnamed_659
Caption: influenza symptoms, as shown in Fig 3 and S2 Fig. There were 10 sDNBs (**S11 Table**)  sDNB and early-warning signals based on the other threshold.(XLSX)  Click here for additional data file
Genes (8): NDUFA6, KLF4, SLC1A1, STS, OBSL1, SAP30, QPRT, COPS4

Column: pcbi.1005633.s013.xlsx-Table_S11-Unnamed_660
Caption: influenza symptoms, as shown in Fig 3 and S2 Fig. There were 10 sDNBs (**S11 Table**)  sDNB and early-warning signals based on the other threshold.(XLSX)  Click here for additional data file
Genes (8): KIAA0040, TMEM165, AP2S1, GABRE, KLC1, STAP1, PSMB8, MED6

Column: pcbi.1005633.s013.xlsx-Table_S11-Unnamed_661
Caption: influenza symptoms, as shown in Fig 3 and S2 Fig. There were 10 sDNBs (**S11 Table**)  sDNB and early-warning signals based on the other threshold.(XLSX)  Click here for additional data file
Genes (8): WDR12, SLC2A3, FCGR2B, VNN2, NKAIN1, C11orf24, PLXNB2, CD164

Column: pcbi.1005633.s013.xlsx-Table_S11-Unnamed_662
Caption: influenza symptoms, as shown in Fig 3 and S2 Fig. There were 10 sDNBs (**S11 Table**)  sDNB and early-warning signals based on the other threshold.(XLSX)  Click here for additional data file
Genes (8): HSPA1B, FAP, CHRNA9, TSPAN31, CLEC2B, KDM6A, RAB27A, C11orf58

Column: pcbi.1005633.s013.xlsx-Table_S11-Unnamed_663
Caption: influenza symptoms, as shown in Fig 3 and S2 Fig. There were 10 sDNBs (**S11 Table**)  sDNB and early-warning signals based on the other threshold.(XLSX)  Click here for additional data file
Genes (8): ENY2, ACP2, C6orf62, NREP, IRAK3, PSMC2, ADAR, TAF1

Column: pcbi.1005633.s013.xlsx-Table_S11-Unnamed_664
Caption: influenza symptoms, as shown in Fig 3 and S2 Fig. There were 10 sDNBs (**S11 Table**)  sDNB and early-warning signals based on the other threshold.(XLSX)  Click here for additional data file
Genes (8): SLC18A1, FABP7, IFT140, TUSC2, KMO, SNX11, PPM1A, RHOT1

Column: pcbi.1005633.s013.xlsx-Table_S11-Unnamed_665
Caption: influenza symptoms, as shown in Fig 3 and S2 Fig. There were 10 sDNBs (**S11 Table**)  sDNB and early-warning signals based on the other threshold.(XLSX)  Click here for additional data file
Genes (7): DEGS1, MICU1, PHF21A, ERP29, IFT25, SEC24D, SLK

Column: pcbi.1005633.s013.xlsx-Table_S11-Unnamed_666
Caption: influenza symptoms, as shown in Fig 3 and S2 Fig. There were 10 sDNBs (**S11 Table**)  sDNB and early-warning signals based on the other threshold.(XLSX)  Click here for additional data file
Genes (8): GSTO1, RNF138, SDC1, DUOX2, PLSCR1, GOLM1, VCPIP1, SSR2

Column: pcbi.1005633.s013.xlsx-Table_S11-Unnamed_667
Caption: influenza symptoms, as shown in Fig 3 and S2 Fig. There were 10 sDNBs (**S11 Table**)  sDNB and early-warning signals based on the other threshold.(XLSX)  Click here for additional data file
Genes (8): NANS, APOC1, CYBC1, SRD5A3, RGS10, SRC, KLHL20, CCNB1

Column: pcbi.1005633.s013.xlsx-Table_S11-Unnamed_668
Caption: influenza symptoms, as shown in Fig 3 and S2 Fig. There were 10 sDNBs (**S11 Table**)  sDNB and early-warning signals based on the other threshold.(XLSX)  Click here for additional data file
Genes (8): GPX3, MORC3, TNFRSF14, GTF2B, MS4A1, LRRC40, ARSB, PPP3R1

Column: pcbi.1005633.s013.xlsx-Table_S11-Unnamed_669
Caption: influenza symptoms, as shown in Fig 3 and S2 Fig. There were 10 sDNBs (**S11 Table**)  sDNB and early-warning signals based on the other threshold.(XLSX)  Click here for additional data file
Genes (8): SELENOP, CDCA3, PHTF2, CLTB, MICALL1, S100A6, DNASE1, LYN

Column: pcbi.1005633.s013.xlsx-Table_S11-Unnamed_670
Caption: influenza symptoms, as shown in Fig 3 and S2 Fig. There were 10 sDNBs (**S11 Table**)  sDNB and early-warning signals based on the other threshold.(XLSX)  Click here for additional data file
Genes (8): TSPAN7, CDKN1A, CUL5, DEDD, CLEC4E, PPID, ARHGAP29, PRIM1

Column: pcbi.1005633.s013.xlsx-Table_S11-Unnamed_671
Caption: influenza symptoms, as shown in Fig 3 and S2 Fig. There were 10 sDNBs (**S11 Table**)  sDNB and early-warning signals based on the other threshold.(XLSX)  Click here for additional data file
Genes (8): GNG5, NAPA, CDK18, ESRRG, SPARCL1, COX5B, CXCL9, REL

Column: pcbi.1005633.s013.xlsx-Table_S11-Unnamed_672
Caption: influenza symptoms, as shown in Fig 3 and S2 Fig. There were 10 sDNBs (**S11 Table**)  sDNB and early-warning signals based on the other threshold.(XLSX)  Click here for additional data file
Genes (8): GNG5, H2AC8, LAGE3, PSENEN, PTPRC, NCAPH, CMTR1, WSB2

Column: pcbi.1005633.s013.xlsx-Table_S11-Unnamed_673
Caption: influenza symptoms, as shown in Fig 3 and S2 Fig. There were 10 sDNBs (**S11 Table**)  sDNB and early-warning signals based on the other threshold.(XLSX)  Click here for additional data file
Genes (8): TRIP12, COQ2, MEF2C, RHOT1, H2AZ1, HPS1, COL4A5, SQLE

Column: pcbi.1005633.s013.xlsx-Table_S11-Unnamed_674
Caption: influenza symptoms, as shown in Fig 3 and S2 Fig. There were 10 sDNBs (**S11 Table**)  sDNB and early-warning signals based on the other threshold.(XLSX)  Click here for additional data file
Genes (8): APOBEC3A, ATP6V0E2, SSX5, P2RX4, AIF1, UPP1, EPRS1, MRPS18A

Column: pcbi.1005633.s013.xlsx-Table_S11-Unnamed_675
Caption: influenza symptoms, as shown in Fig 3 and S2 Fig. There were 10 sDNBs (**S11 Table**)  sDNB and early-warning signals based on the other threshold.(XLSX)  Click here for additional data file
Genes (8): JAG1, CHUK, VASH1, DNAJB6, JAK2, ATP8A1, H3C7, SHANK1

Column: pcbi.1005633.s013.xlsx-Table_S11-Unnamed_676
Caption: influenza symptoms, as shown in Fig 3 and S2 Fig. There were 10 sDNBs (**S11 Table**)  sDNB and early-warning signals based on the other threshold.(XLSX)  Click here for additional data file
Genes (8): FCGR3B, GABRB1, HAUS4, SPAM1, SEC24D, ACSL1, IFI30, BPI

Column: pcbi.1005633.s013.xlsx-Table_S11-Unnamed_677
Caption: influenza symptoms, as shown in Fig 3 and S2 Fig. There were 10 sDNBs (**S11 Table**)  sDNB and early-warning signals based on the other threshold.(XLSX)  Click here for additional data file
Genes (8): SRPK1, IL4, PPP3R1, RER1, NAGA, ESF1, FGF9, TBX3

Column: pcbi.1005633.s013.xlsx-Table_S11-Unnamed_678
Caption: influenza symptoms, as shown in Fig 3 and S2 Fig. There were 10 sDNBs (**S11 Table**)  sDNB and early-warning signals based on the other threshold.(XLSX)  Click here for additional data file
Genes (8): UBXN6, RPL13A, TMEM50B, CREB3, NPBWR2, TEP1, CASP1, TRIP6

Column: pcbi.1005633.s013.xlsx-Table_S11-Unnamed_679
Caption: influenza symptoms, as shown in Fig 3 and S2 Fig. There were 10 sDNBs (**S11 Table**)  sDNB and early-warning signals based on the other threshold.(XLSX)  Click here for additional data file
Genes (8): CDR2L, CALCRL, BFAR, C1GALT1C1, UBC, CDC73, EMC7, VCPIP1

Column: pcbi.1005633.s013.xlsx-Table_S11-Unnamed_680
Caption: influenza symptoms, as shown in Fig 3 and S2 Fig. There were 10 sDNBs (**S11 Table**)  sDNB and early-warning signals based on the other threshold.(XLSX)  Click here for additional data file
Genes (8): MKRN3, GUK1, WEE1, NAGK, GNPDA1, RAB8A, NAPG, CES2

Column: pcbi.1005633.s013.xlsx-Table_S11-Unnamed_681
Caption: influenza symptoms, as shown in Fig 3 and S2 Fig. There were 10 sDNBs (**S11 Table**)  sDNB and early-warning signals based on the other threshold.(XLSX)  Click here for additional data file
Genes (8): KRCC1, MOB1A, HIPK3, UBE2J1, MOSPD2, ASCL2, TMPRSS15, USP8

Column: pcbi.1005633.s013.xlsx-Table_S11-Unnamed_682
Caption: influenza symptoms, as shown in Fig 3 and S2 Fig. There were 10 sDNBs (**S11 Table**)  sDNB and early-warning signals based on the other threshold.(XLSX)  Click here for additional data file
Genes (7): NKIRAS2, VLDLR, TLR4, RB1CC1, ZNF701, DNAJC1, EXT1

Column: pcbi.1005633.s013.xlsx-Table_S11-Unnamed_683
Caption: influenza symptoms, as shown in Fig 3 and S2 Fig. There were 10 sDNBs (**S11 Table**)  sDNB and early-warning signals based on the other threshold.(XLSX)  Click here for additional data file
Genes (8): MRPS18A, MMP3, ARF3, UBE2B, P4HA2, MAPK8, TNFSF8, TNKS2

Column: pcbi.1005633.s013.xlsx-Table_S11-Unnamed_684
Caption: influenza symptoms, as shown in Fig 3 and S2 Fig. There were 10 sDNBs (**S11 Table**)  sDNB and early-warning signals based on the other threshold.(XLSX)  Click here for additional data file
Genes (8): DUSP3, MYDGF, DISC1, SPA17, SPCS3, ANKFY1, RAB8A, ING4

Column: pcbi.1005633.s013.xlsx-Table_S11-Unnamed_685
Caption: influenza symptoms, as shown in Fig 3 and S2 Fig. There were 10 sDNBs (**S11 Table**)  sDNB and early-warning signals based on the other threshold.(XLSX)  Click here for additional data file
Genes (8): BID, TLE4, RPL24, SCAMP1, OSBPL9, ISLR, ZNF91, MATR3

Column: pcbi.1005633.s013.xlsx-Table_S11-Unnamed_686
Caption: influenza symptoms, as shown in Fig 3 and S2 Fig. There were 10 sDNBs (**S11 Table**)  sDNB and early-warning signals based on the other threshold.(XLSX)  Click here for additional data file
Genes (8): PDE4D, CPM, PRMT2IP, POLR3D, SLC25A28, RFX1, FABP4, TMEFF1

Column: pcbi.1005633.s013.xlsx-Table_S11-Unnamed_687
Caption: influenza symptoms, as shown in Fig 3 and S2 Fig. There were 10 sDNBs (**S11 Table**)  sDNB and early-warning signals based on the other threshold.(XLSX)  Click here for additional data file
Genes (8): SS18L2, SLC7A11, DMBT1, MS4A4A, CD300A, FHL2, TENM3, TSPO

Column: pcbi.1005633.s013.xlsx-Table_S11-Unnamed_688
Caption: influenza symptoms, as shown in Fig 3 and S2 Fig. There were 10 sDNBs (**S11 Table**)  sDNB and early-warning signals based on the other threshold.(XLSX)  Click here for additional data file
Genes (8): AFF1, DDR1, ISCA1, JMJD1C, TBL1XR1, TAS2R3, TESK2, AZI2

Column: pcbi.1005633.s013.xlsx-Table_S11-Unnamed_689
Caption: influenza symptoms, as shown in Fig 3 and S2 Fig. There were 10 sDNBs (**S11 Table**)  sDNB and early-warning signals based on the other threshold.(XLSX)  Click here for additional data file
Genes (8): PSPH, ATG9A, NFKBIE, ADGRG2, FMR1, PARP12, NDUFA5, AKR1C3

Column: pcbi.1005633.s013.xlsx-Table_S11-Unnamed_690
Caption: influenza symptoms, as shown in Fig 3 and S2 Fig. There were 10 sDNBs (**S11 Table**)  sDNB and early-warning signals based on the other threshold.(XLSX)  Click here for additional data file
Genes (8): PARP3, TNFRSF14, ZNF286A, CKM, IL17RB, ADM, CDS2, RABGGTA

Column: pcbi.1005633.s013.xlsx-Table_S11-Unnamed_691
Caption: influenza symptoms, as shown in Fig 3 and S2 Fig. There were 10 sDNBs (**S11 Table**)  sDNB and early-warning signals based on the other threshold.(XLSX)  Click here for additional data file
Genes (8): LAMTOR5, DARS1, PLA2G15, PTX3, PTGS2, MAP9, UAP1L1, DNAJB4

Column: pcbi.1005633.s013.xlsx-Table_S11-Unnamed_692
Caption: influenza symptoms, as shown in Fig 3 and S2 Fig. There were 10 sDNBs (**S11 Table**)  sDNB and early-warning signals based on the other threshold.(XLSX)  Click here for additional data file
Genes (8): ST8SIA4, FYB1, ATP1B1, MAPK14, ZCCHC2, IGFBP1, RAB7A, APOM

Column: pcbi.1005633.s013.xlsx-Table_S11-Unnamed_693
Caption: influenza symptoms, as shown in Fig 3 and S2 Fig. There were 10 sDNBs (**S11 Table**)  sDNB and early-warning signals based on the other threshold.(XLSX)  Click here for additional data file
Genes (8): SNF8, TAF12, WDHD1, PARD6B, DPYS, CPT1B, MCUR1, PEX2

Column: pcbi.1005633.s013.xlsx-Table_S11-Unnamed_694
Caption: influenza symptoms, as shown in Fig 3 and S2 Fig. There were 10 sDNBs (**S11 Table**)  sDNB and early-warning signals based on the other threshold.(XLSX)  Click here for additional data file
Genes (8): AP1S1, MSMO1, AVL9, LAMB4, TYMP, RGS5, DDX60, NLRP3

Column: pcbi.1005633.s013.xlsx-Table_S11-Unnamed_695
Caption: influenza symptoms, as shown in Fig 3 and S2 Fig. There were 10 sDNBs (**S11 Table**)  sDNB and early-warning signals based on the other threshold.(XLSX)  Click here for additional data file
Genes (7): CPPED1, SNX4, NEU1, RNASE2, UBXN4, KRT3, TFAM

Column: pcbi.1005633.s013.xlsx-Table_S11-Unnamed_696
Caption: influenza symptoms, as shown in Fig 3 and S2 Fig. There were 10 sDNBs (**S11 Table**)  sDNB and early-warning signals based on the other threshold.(XLSX)  Click here for additional data file
Genes (8): TNNI3K, PSME2, SLC25A46, MRPL23, CASP4, RBM19, GIMAP6, NDUFC1

Column: pcbi.1005633.s013.xlsx-Table_S11-Unnamed_697
Caption: influenza symptoms, as shown in Fig 3 and S2 Fig. There were 10 sDNBs (**S11 Table**)  sDNB and early-warning signals based on the other threshold.(XLSX)  Click here for additional data file
Genes (8): ARHGAP26, STX7, CXCR1, RPL27, S100A8, EPN3, DSCC1, MILR1

Column: pcbi.1005633.s013.xlsx-Table_S11-Unnamed_698
Caption: influenza symptoms, as shown in Fig 3 and S2 Fig. There were 10 sDNBs (**S11 Table**)  sDNB and early-warning signals based on the other threshold.(XLSX)  Click here for additional data file
Genes (8): PTS, DGLUCY, ALDH1A1, ST8SIA4, TNIP2, RRAGB, SCGB2A2, TCL1A

Column: pcbi.1005633.s013.xlsx-Table_S11-Unnamed_699
Caption: influenza symptoms, as shown in Fig 3 and S2 Fig. There were 10 sDNBs (**S11 Table**)  sDNB and early-warning signals based on the other threshold.(XLSX)  Click here for additional data file
Genes (8): SCYL2, HIF1A, XPO1, UGT2B4, APOBEC3A, FAM111A, ZCCHC4, ELF3

Column: pcbi.1005633.s013.xlsx-Table_S11-Unnamed_700
Caption: influenza symptoms, as shown in Fig 3 and S2 Fig. There were 10 sDNBs (**S11 Table**)  sDNB and early-warning signals based on the other threshold.(XLSX)  Click here for additional data file
Genes (8): ATP5MG, CASP3, CD300A, LACTB2, BAK1, CYSLTR2, PSEN2, BNIP3L

Column: pcbi.1005633.s013.xlsx-Table_S11-Unnamed_701
Caption: influenza symptoms, as shown in Fig 3 and S2 Fig. There were 10 sDNBs (**S11 Table**)  sDNB and early-warning signals based on the other threshold.(XLSX)  Click here for additional data file
Genes (8): CDC73, HCCS, GMPR2, ZNF136, ETV5, MBD2, NPC2, ST3GAL5

Column: pcbi.1005633.s013.xlsx-Table_S11-Unnamed_702
Caption: influenza symptoms, as shown in Fig 3 and S2 Fig. There were 10 sDNBs (**S11 Table**)  sDNB and early-warning signals based on the other threshold.(XLSX)  Click here for additional data file
Genes (8): TYMS, WWC1, HK1, IL1R2, RRP8, TRIM21, DECR1, IL1B

Column: pcbi.1005633.s013.xlsx-Table_S11-Unnamed_703
Caption: influenza symptoms, as shown in Fig 3 and S2 Fig. There were 10 sDNBs (**S11 Table**)  sDNB and early-warning signals based on the other threshold.(XLSX)  Click here for additional data file
Genes (8): SERP1, PTER, IL10RB, PADI3, PRPF40A, PHB1, TXNIP, RAP2C

Column: pcbi.1005633.s013.xlsx-Table_S11-Unnamed_704
Caption: influenza symptoms, as shown in Fig 3 and S2 Fig. There were 10 sDNBs (**S11 Table**)  sDNB and early-warning signals based on the other threshold.(XLSX)  Click here for additional data file
Genes (8): FLRT2, NFE2L2, CDC73, MIS18BP1, DEPP1, DTYMK, RBM23, TNNC1

Column: pcbi.1005633.s013.xlsx-Table_S11-Unnamed_705
Caption: influenza symptoms, as shown in Fig 3 and S2 Fig. There were 10 sDNBs (**S11 Table**)  sDNB and early-warning signals based on the other threshold.(XLSX)  Click here for additional data file
Genes (8): MRPL13, TMT1A, TMOD2, GASK1B, LSM6, SRBD1, NEUROD1, QPCT

Column: pcbi.1005633.s013.xlsx-Table_S11-Unnamed_706
Caption: influenza symptoms, as shown in Fig 3 and S2 Fig. There were 10 sDNBs (**S11 Table**)  sDNB and early-warning signals based on the other threshold.(XLSX)  Click here for additional data file
Genes (8): NFYB, CACNA1A, SLC31A1, LRP6, SP1, H4C4, LEFTY1, HIF1AN

Column: pcbi.1005633.s013.xlsx-Table_S11-Unnamed_707
Caption: influenza symptoms, as shown in Fig 3 and S2 Fig. There were 10 sDNBs (**S11 Table**)  sDNB and early-warning signals based on the other threshold.(XLSX)  Click here for additional data file
Genes (8): KCNN4, TYROBP, GRB2, DCLRE1C, RAB38, AKR1A1, TEP1, TMEM134

Column: pcbi.1005633.s013.xlsx-Table_S11-Unnamed_708
Caption: influenza symptoms, as shown in Fig 3 and S2 Fig. There were 10 sDNBs (**S11 Table**)  sDNB and early-warning signals based on the other threshold.(XLSX)  Click here for additional data file
Genes (8): TOMM22, PSMB3, FILIP1L, CYB561D2, ZFYVE26, PDCD1LG2, FAR2, IL19

Column: pcbi.1005633.s013.xlsx-Table_S11-Unnamed_709
Caption: influenza symptoms, as shown in Fig 3 and S2 Fig. There were 10 sDNBs (**S11 Table**)  sDNB and early-warning signals based on the other threshold.(XLSX)  Click here for additional data file
Genes (8): PIP5K1B, RAB33B, S100P, MT1X, MRPL11, RIPK1, PLSCR1, PSMA4

Column: pcbi.1005633.s013.xlsx-Table_S11-Unnamed_710
Caption: influenza symptoms, as shown in Fig 3 and S2 Fig. There were 10 sDNBs (**S11 Table**)  sDNB and early-warning signals based on the other threshold.(XLSX)  Click here for additional data file
Genes (8): SFPQ, CDC42EP2, NECAP1, CDC50A, MNDA, EMP1, RANBP10, FGF8

Column: pcbi.1005633.s013.xlsx-Table_S11-Unnamed_711
Caption: influenza symptoms, as shown in Fig 3 and S2 Fig. There were 10 sDNBs (**S11 Table**)  sDNB and early-warning signals based on the other threshold.(XLSX)  Click here for additional data file
Genes (8): GDE1, MED20, ENPP2, TEAD4, PICALM, FMR1, CLEC11A, N4BP1

Column: pcbi.1005633.s013.xlsx-Table_S11-Unnamed_712
Caption: influenza symptoms, as shown in Fig 3 and S2 Fig. There were 10 sDNBs (**S11 Table**)  sDNB and early-warning signals based on the other threshold.(XLSX)  Click here for additional data file
Genes (8): FAM162A, MAP2K3, PPP1R3A, HSBP1, AKAP7, WWC2, VMP1, BLTP1

Column: pcbi.1005633.s013.xlsx-Table_S11-Unnamed_713
Caption: influenza symptoms, as shown in Fig 3 and S2 Fig. There were 10 sDNBs (**S11 Table**)  sDNB and early-warning signals based on the other threshold.(XLSX)  Click here for additional data file
Genes (8): DNAJC15, C14orf93, CHST3, IRF9, MT1M, NR2F1, MYO1E, RPL8

Column: pcbi.1005633.s013.xlsx-Table_S11-Unnamed_714
Caption: influenza symptoms, as shown in Fig 3 and S2 Fig. There were 10 sDNBs (**S11 Table**)  sDNB and early-warning signals based on the other threshold.(XLSX)  Click here for additional data file
Genes (8): SLC35G2, STX3, GOLM1, RBM7, EPB41L3, PJA2, CAPG, TACO1

Column: pcbi.1005633.s013.xlsx-Table_S11-Unnamed_715
Caption: influenza symptoms, as shown in Fig 3 and S2 Fig. There were 10 sDNBs (**S11 Table**)  sDNB and early-warning signals based on the other threshold.(XLSX)  Click here for additional data file
Genes (8): ZNF207, SLK, PRSS23, BBOF1, SIKE1, CD177, BRD7, NAPA

Column: pcbi.1005633.s013.xlsx-Table_S11-Unnamed_716
Caption: influenza symptoms, as shown in Fig 3 and S2 Fig. There were 10 sDNBs (**S11 Table**)  sDNB and early-warning signals based on the other threshold.(XLSX)  Click here for additional data file
Genes (8): ZNF576, LAMTOR3, PMVK, BAD, TMX1, GMDS, LOXL1, GMNN

Column: pcbi.1005633.s013.xlsx-Table_S11-Unnamed_717
Caption: influenza symptoms, as shown in Fig 3 and S2 Fig. There were 10 sDNBs (**S11 Table**)  sDNB and early-warning signals based on the other threshold.(XLSX)  Click here for additional data file
Genes (8): CD36, MCOLN1, UTRN, PSMB6, SLC25A10, ARID4B, H3C4, ORC4

Column: pcbi.1005633.s013.xlsx-Table_S11-Unnamed_718
Caption: influenza symptoms, as shown in Fig 3 and S2 Fig. There were 10 sDNBs (**S11 Table**)  sDNB and early-warning signals based on the other threshold.(XLSX)  Click here for additional data file
Genes (8): RCBTB1, ID4, RIPK1, TPT1, RNF41, CYB5R4, ATG7, MVB12B

Column: pcbi.1005633.s013.xlsx-Table_S11-Unnamed_719
Caption: influenza symptoms, as shown in Fig 3 and S2 Fig. There were 10 sDNBs (**S11 Table**)  sDNB and early-warning signals based on the other threshold.(XLSX)  Click here for additional data file
Genes (8): UBA3, RCN1, PSG11, UAP1L1, PIGK, IMPACT, VPS53, AKIRIN1

Column: pcbi.1005633.s013.xlsx-Table_S11-Unnamed_720
Caption: influenza symptoms, as shown in Fig 3 and S2 Fig. There were 10 sDNBs (**S11 Table**)  sDNB and early-warning signals based on the other threshold.(XLSX)  Click here for additional data file
Genes (8): ACSL3, SETX, LITAF, SLK, EXOSC2, SIX5, ANXA4, COMMD10

Column: pcbi.1005633.s013.xlsx-Table_S11-Unnamed_721
Caption: influenza symptoms, as shown in Fig 3 and S2 Fig. There were 10 sDNBs (**S11 Table**)  sDNB and early-warning signals based on the other threshold.(XLSX)  Click here for additional data file
Genes (8): CREB3, ZNF518A, TOPORS, HCRTR2, SP2, SEC61B, PLEKHO1, HEY1
